Gene lists read by software from the paper's tables and supplementary files (Rummagene). Names were converted to human gene symbols, whatever the organism studied; row order is not kept.

Genes (13): HPN, OLR1, MMP14, BTG2, GPC3, CCRL2, NMUR1, VIP, IL7R, MET, TIMP1, PCDH7, MEP1A
Column: 12672_2025_2513_MOESM1_ESM.docx-0-Prognosis_signature

Paper: PMC12102027
